Paper: PMC2757671
Source: Rummagene, which extracts columns of genes from supplementary tables. Genes are given as human symbols even where the study used another organism, and not in the table's order.

Column: TOBEJ-3-28.nxml--FUNCTION
Caption: 2-**4**  Differential Gene Expression in SMCs Exposed to Cyclic Strain and PDGF-AB Versus Static CultureInflammationIL1BIL1ACCL20IL24IL8IL6IL1RNIL17DIL1R1HSPA1BAOX1TNFAIP8C3ProliferationVEGFApoptosisCASP1CARD10DIDO1CASP8Anti-apoptosis
Genes (18): IL17D C3 CXCL8 AOX1 CARD10 IL6 DIDO1 IL1R1 IL1A VEGFA TNFAIP8 HSPA1B CCL20 CASP1 IL24 CASP8 IL1RN IL1B
